Paper: PMC9369877
Source: Rummagene, which extracts columns of genes from supplementary tables. Genes are given as human symbols even where the study used another organism, and not in the table's order.

Column: materials-15-05394.nxml--Atom
Caption: acid, which correspond to the atomic codes of Fukui functions recorded in Table 3, **Table 4**  Fukui function of apigeninC1C2C3C4C5C6C10C11C12C14C15C16C17C18
Genes (8): C2, C12orf57, C3, BBS9, C4A, PLAC8, C5, C6
